Gene lists read by software from the paper's tables and supplementary files (Rummagene). Names were converted to human gene symbols, whatever the organism studied; row order is not kept.

Genes (19): ABL1 ASXL1 ATG2B ATM CSMD1 DIS3 DNMT3A FAT1 JAK3 KMT2C MED12 NOTCH2 NOTCH4 PIGA RELN RUNX1 STAG2 STAT5A SUZ12
Column: cancers-14-05752.pdf-3-NOTCH3

Genes (18): ABL1 ASXL1 ATG2B ATM CSMD1 DIS3 DNMT3A JAK3 KMT2C MED12 NOTCH2 NOTCH3 NOTCH4 PIGA RELN STAG2 STAT5A SUZ12
Column: cancers-14-05752.pdf-4-Unnamed_1

Genes (12): ATM CSMD1 ETV6 FAT1 GNA13 JAK3 MED12 NOTCH3 NOTCH4 RELN STAT5A TPMT
Column: cancers-14-05752.pdf-5-ASXL1

Genes (13): ASXL1 ATG2B ATM DIS3 DNMT3A FAT1 KMT2A MED12 NOTCH3 NOTCH4 RELN STAT5A TPMT
Column: cancers-14-05752.pdf-6-Unnamed_1

Paper: PMC9739759
